Gene lists read by software from the paper's tables and supplementary files (Rummagene). Names were converted to human gene symbols, whatever the organism studied; row order is not kept.

Genes (15): ATG16L1 ATG5 ATG7 CYBB EPG5 IRGM LAMP2 MAP1LC3A PIK3C3 PINK1 RB1CC1 SMURF1 ULK1 UVRAG WDR45
Column: cdd2015172a.nxml--Molecule
Caption: us to reinterpret the impact of the autophagy machinery on innate host defense mechanisms (**Table 3**)  Components of the autophagic machinery and their association with inflammatory and autoimmune diseasesNOX2RubiconBeclin1VPS34UVRAGATG5ATG16LATG7ATG4LC3LAMP2ULK1FIP200p62EPG5IRGMSMURF1WDR45ParkinPINK1

Paper: PMC4987729
